Paper: PMC9118154 (part 1 of 3)
Source: Rummagene, which extracts columns of genes from supplementary tables. Genes are given as human symbols even where the study used another organism, and not in the table's order.

Column: mmc4.xlsx-WT_enriched-ENSEMBL
Caption: GATA6+/+ or GATA6−/− cells at day 2 of differentiation (p < 0.05, Fold-change >1.5; **Table S3**)  Table S3. Differentially accessible regions of chromatin between GATA6+/+ and GATA6−/− cells at day 2 of differentiation, measured by ATAC-seq, related to Figure 2p < 0.05, Fold-change >1.5
Genes (1244): MTAP, RTP4, FOXG1, MXI1, SMARCA2, KCNG2, NBPF3, PBDC1, STC1, TMEM117, ELAPOR2, AFAP1L2, H4C6, DTHD1, PPA2, DPYD, P3H2, IFI16, ABRACL, FBXO40, MCCC1, SYT9, PAPPA2, AGL, BUB1, KCNH5, NLGN1, CELF4, ARRDC3, PPP1R3A, DACH1, IL7, ACTR3B, UGT1A10, CEP44, GPR158, C4orf33, SH2B2, CUL2, NT5E, EMP2, KCNV1, SMYD2, STAC, TYR, NEDD9, MOB4, GNB4, CYP2J2, RNF146, TFEC, FAM20A, TET2, SNX20, CBY2, CDK1, HINT3, PRPH, IER5, ADRA1B, DKK2, ESR1, DPPA2, BFSP2, SYT4, AKAP7, SLC39A10, SPATA7, NRG4, ZNF385D, CDH19, FAM135A, RASA1, HS6ST3, GPM6A, ZIC1, ABRA, COA1, PRELID2, MSGN1, DLGAP1, NYAP2, GALNTL6, GALNT10, NCKAP5, LDB2, GDF7, COLEC12, NTF3, CTH, FGFRL1, PRMT6, USH2A, NMRK2, SOX5, VIP, RYR1, PLXNA2, TOM1L1, ALKAL1, HTR1B, FERD3L, RNGTT, NECTIN3, MAT2B, LIN28A, TASP1, TSPAN19, ANK3, NTM, LPP, TRAPPC12, ZFAT, KCNH2, GYPB, HMCN1, GRXCR1, CLUH, TNFSF4, PARPBP, GBA3, CFHR4, KCTD8, CYP26B1, ITGA9, PSD3, SH2D4B, RPS23, APCDD1L, PEX5L, EPHA6, GPNMB, PMAIP1, DLEC1, GMNC, CYP2E1, CDH12, LRRC40, CDH5, GADL1, CCDC148, DIAPH3, MRPS30, ZMYM1, CEP128, LCE3A, DCDC1, ASXL3, TRIL, DAOA, ARID5B, EIF3E, PNPLA6, TNR, POT1, SYT1, SPATA16, ZCCHC2, ABCB5, WWTR1, TAF9B, TNC, HDGFL3, CD226, KIF7, TGFBR2, MATN2, GYPA, CDC14A, MMS19, KLHL29, IZUMO3, DDIT4L, EPB41L3, LBH, CWH43, PLB1, RALGAPA2, MARCKS, DTNA, SDC1, TLE2, RBM33, KHDC1, SCMH1, HS2ST1, DPP4, GRB14, NDUFAF5, ST7, FAM13C, MYL1, MAP3K4, SEC61G, CRCT1, PDE4B, RBFOX1, CUL1, LHX8, PRR32, NFIB, VRK2, CNTN1, GRID2, MRPL58, TMPRSS7, ST14, SORCS1, CFAP46, CD36, QRFPR, SH3BP5L, INPP4B, PCED1B, BICC1, ZDHHC14, CMKLR1, NDST3, FOXK1, AQP12A, LTBP1, MAGEF1, NRG3, PTH2R, GBE1, TSPAN8, ST8SIA6, GFRA2, KLHL6, RPS29, PCSK5, TBC1D32, PPM1L, CDKL4, CARD18, EXTL2, ETAA1, ADCY8, TUSC1, ACSL6, GRIA3, KIAA1217, PDHA2, UBE2D1, XPNPEP1, CSMD1, C1orf21, SSUH2, ADGRL2, AGMO, CERKL, USP47, DUSP10, BRINP2, SPOCK1, TBL1XR1, SH3RF1, NEMP2, PARM1, TRPM3, CHSY3, THBS1, BCHE, ZNF23, TRIB1, LRP1B, KHDRBS3, KHDRBS2, C12orf42, LRRC58, NOX3, C9orf72, KCTD1, GALNT5, ARRDC4, ANKRD33B, SH3BP4, KCNJ15, TANC1, CCNG1, YTHDC2, TSPAN5, KCNS3, GOT2, TCERG1L, C1orf87, MRPS9, POU6F2, GDA, WDR19, REM1, TMEM161B, CSTL1, ID4, CTTNBP2, MITF, COL11A1, RHOBTB1, HS3ST4, NELL1, SCN2A, HTR2A, MYOCD, EPHA7, DMRT3, ARL4A, CKS2, SCAF8, PUM3, ZNF804B, RAB28, ANO2, THSD4, FSD1L, CBLN2, C8orf48, DTX4, SLC35D1, EBF3, FTMT, GULP1, ANKRD44, HGF, CHMP6, CHD9, ANO3, FERMT1, STIM2, ENPP2, PLCB1, GPAT3, MAGEC2, CR2, NEGR1, EPHA3, AADAT, ARB2A, RIPK2, DNAJC13, CPXM2, LRRC39, GJB5, MYT1L, TYRP1, ARHGAP28, PON1, PSMB11, CPO, PAXIP1, CRB1, FREM1, SLC38A11, SLC36A4, DIPK2A, ADTRP, JARID2, PALMD, FSTL5, TCF4, FBN2, TTC9B, BDNF, PROX1, ZNF462, NEFH, AJAP1, TPH2, ARL5B, MYO16, NTRK3, LMO3, APAF1, DACH2, DAP, ANXA2, DDX18, RXFP1, RAB30, FOXD2, LRRC55, FMN2, SYNE1, EXT1, KL, GPAT4, DOK6, GAP43, GORAB, SLC25A46, OLFM3, RSPO2, CACNB4, FRG1, SHROOM3, CNGA4, ASB18, ELMO1, TTYH1, ZNF213, RBMS1, ADAMTSL1, TEAD1, IHO1, FIBIN, FAM217A, TRABD2B, CCDC178, RARB, CNTNAP5, ITGB8, MRGPRX1, NDST4, TMEM140, NALCN, GIPC2, LECT2, ATP6V1B1, NTNG1, SLITRK5, SCN5A, PRKACB, ALG10, GRIA1, RGS7, HUS1B, CTNND2, CGA, ERICH3, OXR1, SLC30A8, FZD5, PGK2, CATSPER2, GARIN6, RERG, MEF2C, EPB41L4A, SLC19A2, SEMA6D, ZNF786, DRC8, PTPRQ, SEL1L, MTNR1B, BEND5, LRP12, GPC5, MAP2, SLIT3, GALNT13, MBD3, GPRIN3, ALX1, IRS2, DZIP3, RGS7BP, GALR1, ADGRA1, POM121L12, ZNF621, CERS3, BCL11B, GRM6, IAPP, GJA1, CCK, PHACTR3, CNGB3, APOB, RBM44, DENND4C, PKIB, UNC5D, SIK3, ALG10B, MAGI2, MYSM1, MACIR, TMPRSS15, MEMO1, ANKRD50, CDC42BPA, DNAJC15, SYBU, TPO, SAMD5, EIF3H, ADRA1A, PLXDC2, CTXN3, GLT1D1, CRISP2, PI15, TBL1Y, RBPMS, CRNN, GCA, STMND1, SNX2, SLC17A8, PTCHD4, DOCK8, NOL4, MC4R, UTF1, DYNLRB2, NPAS3, LGSN, CPNE8, BMP2K, TMPRSS11D, DCAF8L1, SETMAR, DCTD, RPL7, MANEA, CAB39, SPATA31D1, IMMP2L, NFATC1, PKHD1, RSRC1, ITGA4, MEIS2, TMEM72, PGAP1, ADGRL4, CRISPLD1, FSHR, GRM3, STX11, DCHS2, RREB1, PARD3, VWF, PKIA, ABCA1, GFRA1, TRIB2, CDH6, SPRY2, TNFRSF21, AGA, CHD1, GATA6, DIO2, GCG, COBL, SLC2A12, RIMS2, THBS2, DAW1, HDAC2, FOXO1, ARL11, RIOX2, SGK1, PRR16, TAFA2, ZNF280D, ROPN1L, DERA, EDIL3, POLRMT, SOX9, LCORL, H1-1, PAX8, ALK, BST1, SI, ARHGAP24, COL19A1, TXLNB, NRG1, GPR12, PRRC1, IGSF9, TNS3, ITPR1, IRAK4, AFF2, GLI2, SMIM21, PANK3, SLITRK1, SLITRK6, PRAG1, SLC45A1, ZNF385B, SLC2A14, AGK, PCDH9, NXT1, CDH11, TRIM32, BRINP1, BANK1, UCP1, PIK3R4, OTOGL, NBAS, SLCO3A1, DEK, NXPE2, ZNF217, RP1L1, SCN7A, GGACT, ASPH, MAP3K7CL, SLC5A12, SOCS6, DLGAP2, CNTN4, ABCA8, EYA4, MAF, TLR4, TECTB, KRTAP24-1, KBTBD8, HECW2, CABS1, TCP11L1, SH2B3, ST6GALNAC5, TENM2, TSEN15, NOVA1, MYRIP, UBE2E3, RUNX1, CYRIA, HSPA12A, SETBP1, NFXL1, ZNF429, ZNF608, EFNA5, PRKG1, MROH5, TMEM74, MTTP, NOG, EIF5AL1, ZIC4, DDX10, ROR2, GTPBP10, ANKRD1, MYH3, SLC16A7, DCLK2, ANO6, MTRR, CCDC179, MME, CENPC, TSHZ2, RAP2B, ETS1, ALDH8A1, PTP4A2, NRXN3, REPIN1, CCDC34, FIGN, ACTG1, TBC1D5, LRFN5, FAM110B, SPMIP7, IGFBP7, CA10, TIPARP, LUZP2, CCDC141, PTX3, RYR2, GLB1L2, LRRCC1, PCDH10, ALPI, DPP10, CASP8, IL12A, CFD, INPP5J, ZNF804A, SNTG1, STRIT1, PLK4, RPE, TMEM229A, SRFBP1, HEY2, PTPRD, HDGFL1, CYP2C18, DSCAM, RSU1, LRMDA, RAD23B, MARS2, FAM78B, CBARP, MYO1B, ALKAL2, MMADHC, CAPZA2, LYPD1, JAG1, ADAM18, BTC, MIS18BP1, PDE1A, PRICKLE1, FGF18, IL1RAP, CORIN, AASDHPPT, SGCZ, MAGEB16, EPM2A, RAD51AP2, PODXL, HEPH, RAB3IP, SIGLEC15, TMEM163, GHITM, ZNF407, SLC22A3, RAPGEF2, SULF1, ADAMTS16, TNNI3K, MCTP2, PDZRN3, SPACA1, HACE1, B3GALT1, PRDM1, KLF4, ACTL7B, WDR11, THSD7A, TRAT1, GGT7, EPHB1, KCNJ2, NEK7, LAMA2, DCC, TPK1, FIGNL1, RPRM, ISL1, GUCY1A1, TBC1D1, COL21A1, CLINT1, TAFA4, TBC1D4, SUCO, SMARCA1, LRRC7, PLCB4, RABGAP1L, FAM120B, PABPC4L, CADM1, ATP5PF, OR14I1, SYDE2, REDIC1, CAPN13, PDYN, COL12A1, RPS6KC1, KLF5, EPHA8, MGAT4D, ASCC3, ABCA13, CRISP3, RAG2, ROBO2, SLC13A4, CSMD3, SIX3, OXCT1, BMP2, PTPRZ1, TNFSF15, KCNQ5, ZNF853, SFRP4, SRGAP1, TAS2R41, MLYCD, DSC1, INSM1, PPP3CA, PHTF2, ZNF516, CCDC166, CERT1, SPOCK3, NPY4R, PRKN, TENT5D, LEPROT, SLCO4C1, FAAH2, ACO1, STMN4, KLF13, DNAH1, PRDM2, CCM2, EVI5, CXXC4, PCDH20, CFAP20DC, KAZN, CHI3L2, PIK3R1, TDRD6, NRXN1, DNAH5, GASK1B, FN1, NUPR2, HAVCR1, DPP6, PITX2, NAB1, IGF2BP1, PDGFD, KDM4C, INTU, CDON, SMOC2, DYNC2H1, KIAA1614, PHLDA1, SH3TC2, HHAT, PAQR9, PAG1, GRB10, HSPB8, LRRC72, SCN11A, KY, MSH4, MACROD2, CBFA2T2, SCEL, ZFHX4, NPTX1, BCAS3, FGF7, HDAC9, C7orf33, PRTFDC1, TENM4, HMGCLL1, TBX18, FGF14, KIRREL3, MOBP, CTNNA2, POU3F2, SATB1, CAMK1G, PCDH15, TNFRSF25, EDN1, BTBD3, OLFM4, PLCL1, FBN1, ENTPD4, FAM181B, SGCD, USP29, EGLN3, SNX16, GRIA4, CCT8L2, FRMD4B, ODAM, KCNJ16, KDR, RAPGEF6, TMEM139, C8orf82, ABCB4, MED30, LRRTM4, YIPF7, CNOT2, SLC8A1, KCNT2, ARAP2, SUCLG1, MCUR1, ANKRD7, IKZF2, LRRC4C, GRAMD2B, HINT1, UGT2B10, MYOM2, ZFPM2, PAWR, GATA3, MTARC1, KIF13A, HS3ST5, NEUROD4, SCIN, CCDC59, RALYL, TRIM51, KCNAB1, TLL1, MAD2L1, SPATA9, TOP2B, EDNRA, NPVF, CAVIN2, USP15, CT47B1, DNAH7, HPS1, CCL28, UBE2E2, PCDH18, CNTN5, CDH13, ATP2B1, SRRM4, ZWINT, MGST1, MAP2K6, LRIG3, RPS6KA6, CD96, FAM135B, TACR3, NFIA, ATRNL1, VCAN, SERPINE2, OPRM1, PRR20E, CACNA1E, TOMM6, INSC, TENT5A, ARHGAP15, DLC1, PRR20D, CDC40, MCTP1, ADGRL3, MACC1, PLSCR1, REG3G, MAB21L4, CCDC85A, NOX4, SORCS3, PLPP3, CDK14, TNRC18, CGGBP1, NRAP, CCKBR, ESRRG, PHF3, ENAH, TRHR, BUD13, RFX6, LRRN1, GLRB, IPMK, CDH9, TRPS1, DMAC1, COXFA4, TTC29, FILIP1, LDAH, ATP10B, DYNC1I1, PCDH17, UPP2, LRRN4, NALF1, ZFP42, GDNF, REEP3, TMX3, GLUD2, COL28A1, CABCOCO1, CLN8, CPED1, NDFIP2, MPHOSPH6, RFPL4B, MBNL2, MMD, B3GALNT2, CUL3, MDGA2, MARCHF11, ADGRB3, KCNH8, LTB4R, HNF4G, HSBP1, QKI, TRPA1, RCAN2, GBP4, DAZL, METTL4, CDH2, KCNQ3, AGR3, ARHGAP10, MEX3D, FAT3, LRP8, SOX17, PTPRB, CCDC17, IRAK1BP1, PLA2G4A, ATXN1, KCND2, METTL15, KCNK2, NR3C2, EXOC2, ZDBF2, UGT8, CHL1, ETV1, SPDL1, NAF1, TMTC2, LYZL4, PIK3C3, MYO10, ISG20, SLC15A4, AIMP1, TDRD5, CENPW, FBXO36, ABCB1, LANCL3, EDARADD, SSX2IP, PTPRE, GSDMC, C16orf78, AICDA, ROBO1, THBD, SLC6A15, NFKBIZ, PXDNL, PLD5, SH3BGRL2, NMBR, ASAP1, PALLD, GPATCH2, TENM3, LINGO1, CDYL2, MAL2, MSR1, ABCA9, CDCA7L, B3GALT2, MRS2, ANXA10, RGS13, PHACTR2, BET1, STAB2, SMIM30, OPRD1, TMCO5A, CDKN3, AGBL4, LANCL2, ASB15, ZDHHC17, GCNT2, PXMP4, SLC35B3, COX18, SF3A3, CRB2, SPTLC3, MRPL15, EML1, TEK, NEURL1B, SSTR1, NCAM1, SMPX, DMRTA2, OR52A5, CADM2, SNX13, CDH18, ATIC, PCTP, ANXA1, ADAM12, C10orf71, GYPC, GPBP1, ANKRD30B, SGO1, TECRL, VEGFC, ST6GALNAC3, ZNF365, EYS, NFYB, RNLS, SALL3, KCNH7, PHF14, FABP5, HTR1F, CAVIN4, CPEB3, ZNF765, USP35, BIRC3, COL8A1, GABRG2, GHR, NPSR1, SLC27A6, RIMS1, CSNK1G3, SPAG16, TRPC6, METTL21C, NLGN4X, ZNF777, F9, ABLIM1, LINGO2, ACVR2A, ANKMY1, PIGC, UNC80, TRH, GPR31, STX2, MEX3C, GRIK2, HAS2, CDH7, BDH1, THEMIS, ADGRF5, TMEM132B, GRIN1, DNAH14, VWDE, ITGBL1, FGF12, KCTD16, CCDC102B, KCNN2, CXCR4, NXPH1, TNFSF18, TNIP3, BRINP3, CACHD1, SACK1B, GOLIM4, PCDH7, FUT9, MKKS, ST6GAL2, CLEC3A, PRDM9, ST8SIA1, KCNIP1, PLOD2, YTHDC1, PIP5K1B, DGKB, KCNMA1, ADAM29, TECR, NELL2, MCF2, SMIM31, CDH8, SACK1H, ASAP2, DNAJB6, LRATD1, SOX6, ADD1, ELAVL4, SRI, C1D, KCNA4, FAM110C, SLN, SCAF1, ASZ1, BNIP3, NAV3, SYCP1, HS3ST3A1, ZNF281, EPHA4, CD200, MEP1A, MAP3K7, ANKRD55

Column: mmc4.xlsx-WT_enriched-SYMBOL
Genes (1252): YTHDC2, KDR, RNLS, POLRMT, PHACTR2, BNIP3, UGT2B10, FAM13C, GFRA2, MEMO1, REDIC1, TECTB, SLC13A4, SMPX, NRXN3, THSD7A, F9, KL, GRID2, CADM1, KCTD8, HSPA12A, OR52A5, GLB1L2, RBM33, PAX8, FBN2, AASDHPPT, KCTD16, TBL1Y, RNGTT, SGCZ, DEK, KCNQ5, PIK3R4, GRIN1, LRMDA, CD96, RBMS1, HMGCLL1, COL28A1, RFPL4B, TECRL, TDRD6, BMP2K, CDH13, MYRIP, PARM1, SLITRK6, NECTIN3, CHSY3, NTNG1, METTL4, ZFP42, SUCO, SETMAR, LAMA2, TNR, DCLK2, C1D, MTCL3, TNIP3, BRINP1, DSCAM, SRFBP1, TPH2, HAVCR1, RPS23, FREM1, CDKN3, PXMP4, SLC27A6, TBC1D4, LRRN1, PLOD2, TRPA1, FSTL5, PIGC, CDCA7L, KLHL29, LECT2, ABCA13, PLPP3, ABRA, CNOT2, PRDM2, MANEA, PDZRN3, NFIB, TLR4, HSPB8, IRAK1BP1, SLC25A46, RPE, EXT1, SYNE1, SLC35D1, CACHD1, SAMD5, C1orf21, SGO1, PTPRE, SNX2, IL12A, ZNF23, MOB4, ALG10, GMNC, NAV3, TEAD1, GLT1D1, POU3F2, RALGAPA2, MAB21L4, NRAP, BICC1, DNAH7, ZNF786, GHITM, ZNF462, SLC22A3, SI, YIPF7, ZNF804B, PI15, EPHA3, ADGRB3, GRIA4, IHO1, DACH1, BDNF, FILIP1, ZNF385B, DAOA, ATXN1, GRM6, SH3BGRL2, LBH, ITGBL1, CEP44, THBS1, TUSC1, DCDC1, MYH3, ALPI, TENM3, MLYCD, NRXN1, CAPN13, LGSN, TRAPPC12, ANKRD33B, ESR1, TSHZ2, SH2B3, MRPS9, RP1L1, FOXK1, PGK2, SIX3, JAG1, SPOCK1, LMO3, ZNF385D, ROPN1L, SRRM4, LANCL3, SLC38A11, GARIN6, TIPARP, KCNN2, STAB2, GRM3, NOX3, TCP11L1, NPY4R, LRRTM4, KLHL6, MYSM1, NOVA1, CLUH, NEURL1B, SCN7A, DNAJB6, BRINP3, GNB4, ZNF429, CRISP3, FAM20A, RNF146, MEP1A, SALL3, HTR1F, TAS2R41, HEY2, GABRG2, CYP2J2, NAF1, EYS, IFI16, POM121L12, C8orf82, MDGA2, ABCA9, CERT1, RBFOX1, ANKMY1, ADRA1B, BCAS3, FAM135A, DNAH14, HACE1, PTCHD4, COL21A1, GPR31, VIP, GRXCR1, EFNA5, DLC1, SPTLC3, AQP12A, RIMS1, GGACT, LRP12, DENND4C, NUPR2, CAPZA2, CAVIN4, DNAJC15, SPRY2, DGKB, MCF2, POT1, THBS2, GJB5, LPP, CNTN1, FGF18, TNFSF18, SLC5A8, PON1, MEIS2, PRR20D, EIF5AL1, SCIN, VEGFC, IAPP, CDC42BPA, ANXA1, KHDC1, DUSP10, AGK, HECW2, CUL3, RAB3IP, NEUROD4, CHD9, KIF13A, IGF2BP1, UNC5D, SLC19A2, FOXD2, PAXIP1, UBE2E3, NFIA, GJA1, ID4, CAMK1G, LCORL, IZUMO3, MC4R, FGF14, SLC16A7, LDAH, UCP1, FAM120B, TRABD2B, B3GALT2, NDFIP2, INSC, PRR20E, FERD3L, USP29, PABPC4L, CBLN2, ATIC, MCTP1, DMRTA2, KCNH8, TOM1L1, SOCS6, PEX5L, TBL1XR1, SPAG16, LRRN4, DPPA2, LTBP1, PTPRZ1, STIM2, FAM110B, MTRR, SLITRK1, PCDH18, MRPL58, APAF1, TTYH1, CERKL, LTB4R, ARHGAP24, TNRC18, PPA2, OR14I1, SYBU, ANKRD44, HSBP1, KCNV1, ST6GALNAC5, CHD1, ALDH8A1, CRISP2, CTTNBP2, NKAIN3, EDARADD, NALF1, TAFA4, SH3TC2, LRRC58, ENPP2, SOX9, TPK1, EXTL2, GPR158, SMYD2, APCDD1L, SLC6A15, BCL11B, ZCCHC2, PAWR, SH3BP4, ACO1, PTPRD, CCDC59, OTOGL, ETAA1, GDF7, BRINP2, SSTR1, AGL, COL11A1, GATA3, ST8SIA6, B3GALT1, ARHGAP28, HINT1, SF3A3, NELL1, HGF, BET1, SLCO4C1, CD226, ARID5B, HS2ST1, ABRACL, DLGAP2, CERS3, ELAVL4, SLITRK5, MAGEF1, CPO, ZNF407, TENM2, NT5E, IKZF2, SLN, DACH2, TRPM3, TECR, HNF4G, NLGN4X, SCN11A, FTMT, PRR32, TENT5D, LRRC7, NOG, AADAT, CDC40, NPAS3, CT47B1, DNAH1, CBFA2T2, CRCT1, CCDC39, CXCR4, RCAN2, ARL11, ALX1, TCF4, CCDC34, TNFRSF25, TMPRSS7, ANO3, FOXO1, SMIM30, MOBP, TNFSF15, NCKAP5, LRATD1, CSMD1, KCNMA1, SIGLEC15, RAG2, CRB1, ANKRD50, THSD4, ITGA9, RSRC1, SMIM31, ELMO1, CPEB3, RIPK2, FAAH2, SACK1B, SOX17, ETS1, ZWINT, SORCS1, MAGEB16, GRIA3, COX18, NR3C2, NXPH1, IRAK4, COBL, HDGFL3, ASXL3, LDB2, GRIK2, GIPC2, CCDC85A, GLRB, NXPE2, CMKLR1, DNAH5, TMEM132B, REPIN1, PLXDC2, TYR, METTL21C, NTRK3, RHOBTB1, TMCO5A, PTH2R, HDGFL1, MEIKIN, RIOX2, HAS2, SCN5A, FERMT1, ALKAL2, SSX2IP, CYRIA, KCNAB1, STX2, KCNK2, LANCL2, HDAC9, SPOCK3, ZNF853, RAD51AP2, SACK1H, SCEL, ADGRA1, CCT8L2, BUB1, HINT3, NBPF3, CNGA4, CATSPER2, ZNF608, GBP4, GCA, ZNF213, SUCLG1, COL19A1, TMPRSS15, CHI3L2, EGLN3, KCNIP1, WWTR1, DYNC1I1, ANXA10, ITPR1, PARPBP, ZDBF2, SNX13, ESRRG, LUZP2, CCDC17, CCM2, CUL1, NOX4, EMP2, SEMA6D, TMEM139, TTC29, CKS2, LRIG3, PMAIP1, KCNQ3, ST14, CORIN, SPATA31D1, ARHGAP10, ADD1, PLCB4, DMAC1, PGAP1, LOC728743, PAPPA2, REM1, PPP3CA, PRRC1, CGA, PSMB11, ZFAT, NELL2, C12orf42, SH3BP5L, HUS1B, GPR12, KCNH7, SMARCA2, CUL2, MAGI2, ANXA2, ADTRP, FGFRL1, CASP8, GPM6A, DCC, HS6ST3, FZD5, ACTG1, SEL1L, SULF1, ZDHHC14, RBPMS, PRDM9, RARB, MARS2, SCN2A, PLA2G4A, CCKBR, KLF4, GLI2, PIP5K1B, FAM110C, RIMS2, TRAT1, AJAP1, CDKL4, BANK1, CTXN3, CCDC102B, DCAF8L1, RALYL, MIS18BP1, MBNL2, PAG1, DTNA, OXCT1, PCDH9, KLF13, KCND2, XPNPEP1, CCDC148, NEDD9, ISL1, GPAT3, FAM181B, MYT1L, ALKAL1, THBD, RAB28, INSM1, NDST4, CPED1, DAW1, TRPS1, SCAF1, PHACTR3, CCL28, HTR2A, DAP, LIN28A, ZMYM1, SPDL1, HS3ST5, CDC14A, KCNJ2, CDH8, ZNF217, APOB, DPP4, PUM3, KCNT2, CLINT1, CDC14C, EIF3H, SORCS3, NTM, GPC5, GAP43, PLD5, CDH6, NTF3, ADAMTSL1, CAVIN2, PHLDA1, AIMP1, COLEC12, OLFM3, OPRM1, MCCC1, GIMD1, SERPINE2, ABCB5, CPNE8, LRRC72, UBE2E2, ADGRL2, SATB1, CEP128, VCAN, SHROOM3, SCAF8, ARL5B, DYNLRB2, DPP10, CNTNAP5, GFRA1, INPP4B, TNNI3K, TNFSF4, CGGBP1, SYT4, KCTD1, ENTPD4, TMTC2, SRGAP1, MEX3D, TRIM51, CSMD3, STC1, TENM4, WDR19, NCAM1, ABCB1, SLC8A1, GPRIN3, COL12A1, PROX1, ZIC1, RAPGEF6, GLUD2, PDGFD, FBN1, EPHA4, CDYL2, HTR1B, NEMP2, CWH43, MKKS, EDNRA, PARD3, PCTP, MRS2, FIBIN, OPRD1, EPHA7, KCNJ16, CARD18, CYP26B1, RYR2, CLN8, SPMIP7, GRAMD2B, AKAP7, CRB2, PITX2, GHR, ANKRD30B, SSUH2, DDX18, EDIL3, MTNR1B, MEX3C, ZNF281, PCSK5, DTHD1, IGFBP7, PDE4B, CA10, FSHR, PLB1, MRPS30, GALNT13, HDAC2, MSH4, COL8A1, PAQR9, NPSR1, BMP2, ABCA1, MAL2, RTP4, EML1, CAB39, WDR11, MGST1, ANKRD55, CCDC166, GADL1, DCTD, SNTG1, TACR3, ZDHHC17, CABS1, DTX4, GPNMB, SGK1, ABLIM1, STMND1, CD36, LCE3A, ZIC4, CBY2, CNTN5, NLGN1, ODAM, CDH9, ST6GAL2, MMS19, TFEC, KCNH5, KHDRBS2, ADAM18, TBX18, RERG, DPP6, ACTL7B, C9orf72, DMRT3, MAT2B, GYPB, NRG4, C16orf78, FN1, FUT9, GPATCH2, IL7, ZNF365, SMARCA1, RREB1, PRKG1, DOCK8, FSD1L, KLF5, GYPA, FBXO36, H4C6, FGF12, GATA6, NRG1, C8orf48, LEPROT, CELF4, PRDM1, CNTN4, TENT5A, MMD, EBF3, GRB10, SIK3, ADCY8, NALCN, PIK3C3, PCDH7, PRKACB, DLGAP1, KHDRBS3, PTPRQ, SRI, LYZL4, KCNG2, DOK6, DLEC1, AGR3, ADAMTS16, CDK14, PODXL, ARRDC4, CTNNA2, STMN4, MYO10, ITGA4, LRP1B, PLXNA2, ZNF724, COXFA4, ASAP2, CDH2, TRPC6, CCDC179, GBE1, ADRA1A, METTL15, ABCA8, PHF14, CFAP46, TASP1, CSTL1, GRB14, ITGB8, TLE2, DERA, BUD13, PRELID2, TMX3, AICDA, ATP6V1B1, NYAP2, ASB18, MEF2C, TMEM140, HPS1, ROBO2, SH2D4B, CNGB3, ZFHX4, ATP10B, BTC, KCNJ15, PTX3, PRAG1, CCNG1, BFSP2, BDH1, BEND5, AFF2, NPTX1, NMRK2, SLIT3, MAP3K7CL, ASCC3, ZNF804A, PPP1R3A, MYO1B, HMCN1, PKIA, MATN2, SLC39A10, SLCO3A1, RFX6, GASK1B, EXOC2, TXLNB, MPHOSPH6, TRIM32, TMEM163, PRICKLE1, TSPAN5, IMMP2L, POU6F2, EIF3E, CXXC4, PSD3, SNX16, NFATC1, TMPRSS11D, CDON, DKK2, EPHA6, RUNX1, TYRP1, RGS7BP, PANK3, GYPC, LRRC4C, GALNT10, SOX5, TEK, GCG, COA1, SPACA1, PLCB1, DRC8, CSNK1G3, VWDE, ANO2, MACIR, SLC36A4, ARAP2, TMEM229A, ALK, DIPK2A, FBXO40, AGBL4, BCHE, CCDC141, TOP2B, LINGO1, DZIP3, DDIT4L, FAM217A, SGCD, MAP2K6, GBA3, PKHD1, ROBO1, ASPH, GPAT4, NRG3, CRISPLD1, OLFM4, EPB41L3, GUCY1A1, OR4F29, EPHA8, USH2A, IER5, TRHR, CDH5, CACNA1E, KCNS3, FAM135B, CADM2, TAF9B, SCMH1, THEMIS, CENPC, KAZN, SLC5A12, PALM2AKAP2, GALNT5, HEPH, MAGEC2, PDHA2, BIRC3, HS3ST4, SMOC2, DDX10, IPMK, NAB1, SPATA16, MSGN1, NDST3, QRFPR, CBARP, MAD2L1, SYDE2, GOT2, HHAT, ADGRL4, CLEC3A, CYP2C18, MTAP, TRIB1, KY, ASB15, DCHS2, RPS29, TMEM74, NEGR1, CTNND2, TGFBR2, EDN1, ASB3, IRS2, FIGN, BTBD3, TRH, SFRP4, PCDH20, SYT1, ETV1, GULP1, SPATA9, NEFH, KCNH2, TDRD5, SLC2A12, MARCKS, ENAH, ADGRF5, P3H2, MACROD2, KCNA4, TPO, CDH19, ANKRD1, ALG10B, LHX8, IQCJ-SCHIP1, SPATA7, NXT1, TSPAN19, GGT7, KIRREL3, NOL4, TANC1, FMN2, BST1, PTPRB, CDH18, TMEM117, CHL1, GDA, RSU1, MCUR1, TTC9B, AGA, NMBR, ADAM12, SLC35B3, PDE1A, OXR1, PRKN, SYT9, ABCB4, REEP3, ATRNL1, PPM1L, CD200, LINGO2, LRRCC1, MED30, RPS6KA6, MRGPRX1, INTU, USP35, STAC, NFXL1, MBD3, CDH12, CYP2E1, TOMM6, RGS7, MYOM2, C7orf33, DSC1, TNS3, PDYN, SMIM21, SOX6, SLC15A4, RPL7, MAF, MYL1, JARID2, PCDH15, GDNF, ASZ1, PXDNL, SLC45A1, NBAS, ACTR3B, ANKRD7, ARHGAP15, TMEM72, TBC1D5, FRG1, EYA4, ZNF516, FAT3, NPVF, ISG20, H1-1, TNFRSF21, NEK7, ADGRL3, MCTP2, UTF1, GCNT2, TBC1D1, TBC1D32, FAM78B, GPBP1, KRTAP24-1, MYOCD, CDK1, ARB2A, AFAP1L2, LRFN5, CFAP20DC, PCDH10, RGS13, GTPBP10, VRK2, LRP8, CDH7, MMADHC, MAP3K4, FABP5, KIAA1217, RSPO2, RBM44, PTP4A2, MAP3K7, TNC, NDUFAF5, UNC80, TAFA2, ELAPOR2, STX11, ZNF621, MAP2, GSDMC, YTHDC1, LYPD1, CR2, USP15, SH3RF1, CFHR4, TRIL, USP47, TCERG1L, DYNC2H1, PLCL1, CTH, HS3ST3A1, DIAPH3, CRNN, SLC17A8, DNAJC13, RYR1, CABCOCO1, LRRC55, DAZL, CENPW, GRIA1, PKIB, PNPLA6, GORAB, VWF, TLL1, LRRC40, KIF7, PALLD, UGT1A10, PLSCR1, ACVR2A, MROH5, ATP2B1, EPHB1, PCDH17, ST6GALNAC3, ST8SIA1, RXFP1, ANO6, ROR2, CACNB4, PRPH, KIAA1614, PIK3R1, EPB41L4A, SYCP1, ANK3, IL1RAP, PRTFDC1, FIGNL1, RAP2B, MITF, RAD23B, C1orf87, SLC2A14, CFD, INPP5J, CHMP6, C10orf71, EPM2A, PRMT6, RABGAP1L, TSEN15, MYO16, MSR1, SETBP1, TMEM161B, SDC1, RAB30, GALNTL6, FGF7, PALMD, DIO2, ZNF280D, MGAT4D, QKI, FOXG1, ZNF777, PCED1B, UPP2, SNX20, ATP5PF, KDM4C, IGSF9, MACC1, TET2, CPXM2, CDH11, ARRDC3, NFYB, TSPAN8, UBE2D1, NFKBIZ, ZNF765, PRR16, ZFPM2, PHTF2, SH2B2, RPRM, ARL4A, FRMD4B, MRPL15, DPYD, MTTP, SLC30A8, PBDC1, ASAP1, AGMO, LRRC39, MXI1, C4orf33, MME, ADAM29, SEC61G, RAPGEF2, EVI5, REG3G, RASA1, ERICH3, KBTBD8, TRIB2, PHF3, GOLIM4, CCDC178, PLK4, GALR1, B3GALNT2, CCK, RPS6KC1, UGT8
